Source: Rummagene, which extracts columns of genes from supplementary tables. Genes are given as human symbols even where the study used another organism, and not in the table's order.

Genes (67): ACSM1 ATP7A AZIN2 BEST1 BLVRB C2CD5 CACTIN CCNL1 CDK5RAP3 COPS3 CRELD1 CYRIB DNAI4 DOK3 DRG2 ENGASE ENSA EXOG FAM149B1 FAM219A GALE HM13 HNRNPH1 ILKAP INTS4 ISYNA1 KAT6B KRABD4 LIG1 MICALL1 NAA40 NDUFA10 NEURL4 NPEPPS NT5C OS9 PARP9 PAXBP1 PIGT PLEKHH3 PLPP5 PLXNB2 POLG PRKRA RAD51C RMP64 RPL13A SELENOF SMUG1 ST3GAL4 TAF15 TBCD TM2D2 TPM1 TRIM3 TRPM4 TSLIG1 U2SURP UBR1 UFD1 WDR83 ZMYM5 ZNF280D ZNF34 ZNF641 ZSCAN25 ZSCAN26
Column: 41467_2022_31155_MOESM5_ESM.xlsx-A5SS-GeneID; 41467_2022_31155_MOESM5_ESM.xlsx-A5SS-geneSymbol
Caption: functional consequences of these interactions, we analyzed a published ENCODE RNA-seq dataset of shRBM17 (GSE886**3**)  Supplementary Data 3

Genes (46): ALG13 ARHGEF10 ASAH2B BCO2 BIRC6 BRD10 CCDC30 CDC42BPA COMMD6 CYRIB DDX46 ENDOV EPB41L1 FLVCR1 HMGN1 HSF1 HSF4 KANK1 KCTD9 LETMD1 MACROH2A1 MIA2 MRNIP MTMR2 PHACTR4 PHGDH PICALM PKIB PMF1-BGLAP POLM PRUNE1 PTCH2 RAP1B RBM41 RSPH4A SEC31A SLCO1A2 ST3GAL5 TASP1 TLE4 TLR5 TSLIG1 UPF3A VPS8 ZFAND4 ZNF620
Column: 41467_2022_31155_MOESM5_ESM.xlsx-MXE-GeneID; 41467_2022_31155_MOESM5_ESM.xlsx-MXE-geneSymbol
Caption: functional consequences of these interactions, we analyzed a published ENCODE RNA-seq dataset of shRBM17 (GSE886**3**)  Supplementary Data 3

Genes (83): ABCB6 ACAA1 ACHE AGPAT3 AGTPBP1 AHCTF1 ALDH2 AP1G1 ARGLU1 ASAH2B ASXL1 BAIAP2 C5orf34 CBLL1 CDNF CDR2 CEP41 CHD6 CNOT9 COPS7B CYLD DNAI4 EIF4A2 ENPP3 ERCC6L2 EZH2 FKBP1B FLNA FSD1L GET1 GIN1 GLA HMGN1 HNRNPDL HNRNPLL IGHMBP2 ING3 ITGB3BP LTBP4 MAX MLKL MLLT3 MRM3 MRNIP NAGPA NSD2 NT5C3A PAXIP1 PCGF3 PDPK1 PDPR PHF20L1 PHF21A PIGG PIKFYVE POLI PPIL3 RABGAP1L RABL3 RANBP3 RBM39 RBM41 RERE RIDA RNF185 RPS6KA5 SCFD1 SEPTIN6 SH3YL1 SKA2 SLC35B3 SPDL1 SRRM1 SRSF11 TRAPPC2 TRMT61B TSEN15 USP40 VEZT ZBTB49 ZMYM6 ZNF223 ZNF653
Column: 41467_2022_31155_MOESM7_ESM.xlsx-Altering_Coding_Potential-Unnamed_2
Caption: partial loss of functional domains (termed “Altering Protein Domain” changes) (Fig. 4a, Supplementary Data **5**)  Supplementary Data 5

Genes (68): ACIN1 ACOT8 ACSM1 ARHGEF1 ATG13 BICDL1 C14orf93 CDC42BPA CLEC2D DDIAS DICER1 DOLPP1 DPH2 EI24 EIF5A2 ENTPD5 FRMD4A GCFC2 GOLIM4 GRK3 IL15RA IMMP1L INTS14 KLHL13 LRRFIP2 LYSMD4 MED24 MRPS18C N4BP2 NBPF26 NRL NSD2 PBRM1 PFDN5 PHACTR4 PHF7 PIGH PIP4K2C POFUT2 PRRC2C PRUNE1 PSAP PSPH PUF60 RO60 SCAF11 SLC35F5 SMARCA4 SMARCE1 SMURF2 SPOP TAF6 TFPI TMBIM6 TMEM267 TMOD4 TPD52L1 TSC22D2 TSFM UBR4 WDFY3 XIAP ZC3H14 ZHX3 ZNF136 ZNF433 ZNF440 ZNG1F
Column: 41467_2022_31155_MOESM7_ESM.xlsx-Altering_Protein_Domain-Unnamed_2
Caption: partial loss of functional domains (termed “Altering Protein Domain” changes) (Fig. 4a, Supplementary Data **5**)  Supplementary Data 5

Genes (1094): AAMP AARS2 AASDH ABCD3 ABHD4 ACACA ACADM ACADS ACAT1 ACBD5 ACIN1 ACP1 ACP5 ACSL1 ACTR3 ACYP1 ADGRE5 ADIPOR2 ADSS2 AFG2A AGFG2 AGL AGO2 AGO3 AGPS AIF1L AIFM2 AKR1A1 AKR1C1 AKR1C2 ALAD ALDH18A1 ALDH1A1 ALDH1A2 ALDH1B1 ALG12 ALKBH2 ALKBH6 ALYREF AMD1 AMPD2 ANAPC1 ANAPC2 ANAPC4 ANAPC7 ANKRD10 ANKRD26 ANKS6 ANXA2 ANXA5 AP1S1 AP3D1 APEH APOB APPL1 AQR ARF4 ARFGAP2 ARFGEF1 ARFIP2 ARHGAP19 ARHGAP6 ARK2N ARL8B ARPC5 ASAH1 ASAP1 ASAP3 ASCC1 ASF1B ASXL2 ATAD1 ATAD3A ATG4B ATIC ATP6V1B2 ATP6V1D ATP6V1E1 ATP6V1F ATP6V1G1 ATP6V1H ATR ATRIP ATXN10 ATXN3 AVL9 B4GALT5 BAK1 BCCIP BCOR BCORL1 BLM BLVRB BMS1 BORCS6 BPGM BRAF BRIP1 BRMS1L BRWD1 BTF3 BZW2 C1orf52 C2orf69 C4orf33 C5orf34 C6orf120 CA1 CA8 CAB39 CALCOCO1 CAP1 CAPN15 CAPZA2 CARS2 CASP2 CBFA2T3 CBLL1 CBX2 CBX4 CC2D1B CCAR1 CCDC138 CCDC14 CCDC174 CCDC18 CCDC186 CCDC28A CCDC59 CCDC66 CCDC77 CCDC85B CCDC88A CCDC90B CCNB1 CCNB2 CCNE1 CCNL1 CCP110 CCS CD47 CD58 CDC14A CDC16 CDC26 CDC27 CDC37L1 CDC6 CDC7 CDC73 CDCA5 CDCA7 CDCA8 CDK1 CDK11B CDK16 CDK5RAP1 CDK5RAP2 CDK5RAP3 CDKN1B CDS2 CENPE CEP128 CEP135 CEP192 CEP43 CEP68 CFDP1 CHAF1B CHD1L CHD2 CHEK1 CHEK2 CHERP CHKA CHKB CHMP4A CHORDC1 CIB1 CIP2A CIRBP CIT CKMT1B CKS2 CLASP2 CLIC2 CLIP1 CLIP2 CLP1 CLSPN CMAS CMTR2 CNBP CNOT12 COA4 COQ3 COQ6 CPEB1 CRNKL1 CROT CRYZL1 CSRP1 CT45A10 CTNNB1 CTSA CTSB CTSD CUL3 CUL4B CUL5 CUL7 CWC22 CWC25 CYB5R1 CYB5R2 DAB2 DAG1 DAXX DBN1 DCAF10 DCAF17 DCAF6 DCLRE1B DCN DCTPP1 DCUN1D1 DCUN1D4 DCUN1D5 DDHD1 DDX10 DDX11 DDX18 DDX21 DDX39A DDX42 DDX46 DDX50 DDX51 DDX56 DENR DERA DHODH DHRS1 DHRS11 DHX15 DHX30 DHX33 DHX34 DIAPH3 DMTN DNAAF2 DNAAF5 DNAJB11 DNAJC21 DNAJC6 DNM2 DNMT1 DNMT3A DNMT3B DNPH1 DOCK2 DOCK8 DOK3 DOT1L DPCD DPH6 DPP9 DROSHA DTL DUS1L DUSP23 DUSP9 DUT DXO DYNC1LI2 DYNLRB1 ECH1 ECHDC1 ECM1 ECPAS EDRF1 EEF1D EEF2K EEIG1 EFR3A EHBP1L1 EHD1 EIF2D EIF3B EIF4A2 EIF4EBP2 EIF4H ELAC1 ELMOD2 EML3 ENO2 ENOSF1 ENSA ENY2 EPB41 EPHX2 EPN1 EPPK1 ERCC6 ERCC6L2 ERGIC2 ERGIC3 ERO1B ERP29 ESPL1 ESS2 ETFDH EVI5L EXOSC9 EYA3 EZH2 FABP5 FAHD2A FAM114A1 FAM120A FAM120B FAM8A1 FANCD2 FANCG FANCI FAR1 FAR2 FASN FASTKD4 FBXL12 FBXO22 FBXO3 FBXO44 FBXW2 FBXW9 FCHO2 FERMT3 FHIP2A FHIP2B FMC1 FMR1 FMR1NB FNBP1L FNBP4 FOXJ2 FOXM1 FOXP4 FPGT FRMD4A FTSJ3 FUBP1 FXR1 GABARAPL2 GABPA GABPB1 GAK GALK2 GANAB GAS2L1 GBA1 GBF1 GCFC2 GCLM GDF15 GDI1 GEMIN5 GIGYF2 GLB1 GLUD2 GLYR1 GMFB GMPR2 GNAS GNB2 GNB4 GNL3 GNPAT GNPDA2 GNPTG GOLGA5 GPATCH8 GPD2 GPI GPR107 GRB10 GSE1 GSN GSTK1 GSTP1 GTPBP2 GTPBP4 GTSE1 GTSF1 GUSB GYPA HADHB HAUS4 HBP1 HDAC10 HDAC7 HECTD3 HECTD4 HELB HEMK2 HERC2 HEXB HIBCH HIKESHI HINT3 HIP1R HJURP HK2 HMBOX1 HNRNPDL HNRNPH3 HNRNPLL HOXB9 HP1BP3 HPRT1 HS1BP3 HSD17B10 HSDL1 HSPG2 HTATIP2 HUWE1 IARS1 ICAM1 IFT172 IFT22 IFT81 ILK IMPA1 INCENP INF2 INPP4A INTS7 INTS9 IPO8 IRF2BPL IRF9 ISOC2 ISY1 ITGA4 ITPR1 ITSN1 ITSN2 IVNS1ABP JAK2 JMJD6 KANSL2 KANSL3 KAT2A KAT6A KBTBD8 KCNAB2 KCTD1 KCTD15 KCTD3 KDM4C KHDC4 KIAA0513 KIAA0586 KIAA0930 KIF11 KIF13B KIF14 KIF18A KIF20A KIF20B KIF4A KIF7 KISS1R KLC1 KLC4 KLHDC4 KLHDC8B KLHL8 KNTC1 KPNA3 KRI1 KYAT3 KYNU L3HYPDH LACTB LAPTM5 LARP4 LAS1L LDLR LEF1 LEPROT LHPP LIG1 LIMA1 LLGL2 LMBRD1 LMNA LONP2 LRBA LRPPRC LRRC42 LSG1 LSM10 LUC7L LUZP1 LYPLAL1 M6PR MACROD1 MAD2L1 MAGEB1 MAN2A1 MAN2A2 MAP1LC3B2 MAP1S MAP3K2 MAP4 MAP4K3 MAP7D3 MAPK1 MAPK14 MAPK3 MAPKAPK3 MAPRE3 MAX MBTD1 MCAM MCCC2 MCMBP MCRIP1 MCTS1 MDP1 MEAK7 MED28 METTL13 METTL6 MEX3A MFSD6 MGST3 MIB2 MICAL2 MID1IP1 MIEF1 MIGA1 MIGA2 MIMS2 MINPP1 MIS18A MITD1 MKRN1 MLF2 MLH1 MOB3B MORC3 MOSPD2 MPC2 MPG MPHOSPH10 MPI MPP2 MRRF MRTFA MSH2 MSH3 MTBP MTFR1 MTHFR MTMR1 MTMR9 MTREX MTRR MUS81 MVB12A MYH10 MYL6 MYO1C MYSM1 MZT2A N4BP3 NAA16 NAA40 NAF1 NAGK NAP1L4 NAPG NARF NAV1 NCAPD2 NCAPG NCAPH NCKAP5L NDRG3 NDUFA13 NDUFA3 NDUFS4 NDUFV3 NEBL NEDD4L NEK7 NF2 NFATC1 NFIA NFYC NGLY1 NIBAN1 NIBAN2 NIFK NISCH NKRF NKTR NLRP1 NMRAL1 NOL3 NOL8 NOL9 NOSTRIN NPL NPM3 NR1D1 NR1H2 NR3C1 NRBP1 NT5C NT5C3A NUCB2 NUDT16L1 NUMA1 NVL OARD1 OAT OBSL1 OGA OGT OIP5 OPLAH OPTN ORC3 ORC5 ORC6 OSTM1 OTUD5 OTUD6B OTUD7B OXA1L OXR1 OXSM OXSR1 P3H3 PABPC1 PACSIN3 PAGE2B PAGE4 PAQR3 PARD6B PARPBP PAXBP1 PBK PBXIP1 PCBD2 PCF11 PCLAF PCM1 PCMT1 PCSK9 PDLIM7 PDSS2 PDXDC1 PDZD8 PEA15 PECR PEX14 PEX19 PFDN2 PFDN6 PFKFB2 PGAP6 PGD PHB1 PHB2 PHF1 PHF19 PHF23 PHIP PHPT1 PI4KA PIBF1 PIK3R2 PIP4K2A PIR PKLR PKN2 PKP4 PLCB2 PLCG2 PLCL1 PLD6 PLEKHM2 PLK1 PLOD3 PLS1 PLXNB2 PML PMM2 PMS1 PMS2 PNISR POC1B POLA1 POLA2 POLB POLD1 POLD2 POLD3 POLDIP3 POLL POLR1B POLR2J PON2 PPARGC1B PPCS PPIL2 PPP3CB PRAME PRC1 PRKACB PRKAG1 PRKAR1A PRMT7 PRMT9 PRPF19 PRPF39 PRR3 PRRC2C PSAP PSMC3IP PSMG4 PSTPIP2 PTK2B PTK7 PTPN11 PUM3 PURA PUS1 PUS7 PUSL1 QPRT QSER1 QSOX2 RAB12 RAB14 RAB23 RAB24 RAB2A RAB5A RAB5B RAB6A RAB9A RABL6 RAD18 RAD54B RAD54L RANBP6 RANBP9 RAP1A RAP1GDS1 RAP2A RAP2C RASGRP2 RAVER2 RB1 RB1CC1 RBBP4 RBBP8 RBL2 RBM10 RBM17 RBM23 RBM25 RBM27 RBM39 RBM4 RBM47 RBM48 RBPMS2 RCC2 RDX RECQL5 RELCH RENBP REXO1 REXO4 RFC4 RGPD2 RGPD4 RHOA RIC8A RIC8B RILPL1 RIOK1 RIOX2 RIPK1 RIPOR3 RMDN3 RNF10 RNF114 RNF138 RNF214 RNH1 ROCK1 RPL27A RPP14 RPS6KA5 RPS6KC1 RPS9 RRAGC RRBP1 RRP1B RSBN1L RSRC2 RTCA RTEL1 RTL10 RTN4IP1 RUFY2 RUFY3 RUNX1 RWDD2B SAAL1 SAMHD1 SAPCD2 SART3 SASS6 SATB2 SAXO6 SBF1 SC5D SCAMP4 SCARB2 SCFD1 SCRN3 SCYL2 SDCCAG8 SDF4 SEC16A SEC23A SEC23B SEC24D SEC31A SEMA4B SEMA4C SENP7 SERPINB6 SERPINF1 SERPINH1 SERPINI1 SESN3 SETDB1 SFMBT2 SFXN5 SH3BGR SH3GL1 SH3GLB1 SHCBP1 SHMT1 SHPRH SHTN1 SIL1 SINHCAF SIRT2 SIRT7 SIX5 SKI SKIC8 SKP2 SLAIN2 SLC17A5 SLC20A1 SLC25A16 SLC25A17 SLC25A22 SLC2A3 SLC30A10 SLC30A7 SLC38A2 SLC45A4 SLC5A3 SMARCAD1 SMC2 SMC4 SMG7 SMIM20 SMPD1 SNAPC4 SNX12 SNX9 SOD3 SOS1 SOX6 SP100 SPAG9 SPARC SPDL1 SPIRE1 SRBD1 SRCAP SRRM1 SRRM2 SRSF11 SRXN1 SS18 SSX1 STAT3 STAT5A STK26 STMN3 STUB1 STX12 STX4 STXBP4 SUCO SUGP1 SUMO1 SUN2 SUPT6H SUSD1 SWAP70 SYNJ1 SYNJ2BP SYNRG SYP SYPL1 TACC3 TADA3 TAF2 TAF4B TAF5L TAMM41 TANGO2 TAOK2 TARBP2 TBC1D17 TBC1D2 TBC1D24 TBC1D5 TBCC TBCK TBL1X TCN1 TDG TDP2 TDRKH TEC TENT2 TEP1 TEPSIN TERF2 TFAP4 TFIP11 TGFB1 TGFBR2 TGIF1 THADA THOC1 THYN1 TIMELESS TJP2 TMC6 TMED4 TMED5 TMEM135 TMEM263 TMEM63B TMEM87B TMEM9B TMF1 TMPO TNIK TNPO2 TNRC6B TOMM34 TOP2B TPM1 TPP1 TRAF6 TRAPPC6A TRIM38 TRIM44 TRIP11 TRMT1 TRMT13 TRMT1L TRMT2A TRNT1 TRUB2 TSC1 TSEN2 TSEN54 TSNAX TSPAN31 TTC17 TTC19 TTC21B TTC31 TTI1 TTI2 TUBB1 TUBB2B TUT4 TWF1 TXLNA U2SURP UAP1 UBA1 UBE2D1 UBE2E3 UBE2G1 UBE2I UBE2R2 UBE4B UBL7 UBN2 UBOX5 UBR1 UBR5 UBXN6 UFL1 UHRF1 UHRF2 ULK3 UNC119B UNC45A URB1 USO1 USP1 USP22 USP24 USP32 USP34 USP36 USP48 UTP11 VAMP3 VARS1 VBP1 VEZF1 VGF VPS13B VPS33B VPS36 VPS45 VPS8 VPS9D1 VWDE WASL WBP4 WDR1 WDR18 WDR41 WDR47 WDR70 WDR73 WIPF3 WRN XPO4 XPO6 XPOT XRN2 YEATS2 YES1 YJU2 YOD1 YRDC YTHDC2 ZC3H10 ZC3H14 ZC3HAV1 ZCCHC3 ZER1 ZFPM1 ZMYM2 ZNF239 ZNF281 ZNF385A ZNF460 ZNF511 ZNF518B ZNF622 ZNF692 ZNF830 ZNG1B ZPR1 ZRANB3 ZSCAN26 ZSCAN31 ZW10 ZWILCH
Column: 41467_2022_31155_MOESM8_ESM.xlsx-Sheet1-Unnamed_3
Caption: downregulations, we applied LC-MS proteomics to characterize proteome changes after RBM17 knockdown in the K5**6**  Supplementary Data 6

Genes (385): AARS1 ABHD5 ACADVL ACIN1 ACTB ACTG1 ADAM9 ADCY7 AGRN AHCYL1 AKAP8L AMDHD2 ANAPC2 ANAPC5 ANKRD17 ANKRD27 ANKZF1 AP1G2 ARID4B ARL5A ASNS ATF4 ATP11B ATP5F1B ATP6V1B2 AUP1 BAZ2A BCLAF1 BEX4 BLM BRD9 BTAF1 CALR CAPN2 CASC3 CCAR1 CCDC57 CCNL1 CCNL2 CCT5 CD164 CD2AP CD46 CDK16 CDK5RAP3 CENPT CGGBP1 CHD2 CHTF18 CIT CLASRP CLCN7 CMTR1 CNOT1 COCH COLGALT1 COPB1 COPB2 CPNE7 CREBZF CSNK1A1 CSPP1 CTTN CUL4A DAZAP1 DCAF8 DDB2 DDX39A DDX3X DDX46 DDX5 DENND1A DGCR8 DHPS DHX30 DHX38 DHX9 DIP2A DKC1 DLG1 DNA2 DNMT1 DRAM2 DUS1L DYNC1H1 EEF1A1 EHMT1 EIF1 EIF3B EIF3G EIF4A1 EIF4A2 EIF4G2 EIF5 ELL2 EML3 ERCC3 ESYT2 EWSR1 EZH2 FADS3 FAM193B FANCA FANCD2 FANCI FLNA FLNC FNBP4 FNIP1 FTH1 FUBP1 FUS GADD45A GAK GALT GATAD2B GGA2 GGA3 GIGYF1 GLUL GOLGA2 GOLGA3 GOLGA4 GOLGA8A GSE1 GTPBP2 H2AZ1 H3-3A H3-3B HAUS5 HCFC1 HDAC6 HERC1 HGS HHEX HMGB2 HMGN2 HNRNPA1 HNRNPA2B1 HNRNPA3 HNRNPAB HNRNPC HNRNPD HNRNPDL HNRNPH1 HNRNPH3 HNRNPK HNRNPL HNRNPM HNRNPU HNRNPUL1 HP1BP3 HSP90AA1 HSPA5 HSPA9 HSPG2 IARS1 IKBKB IKZF5 ILF3 INTS11 IQGAP3 IST1 ISYNA1 IVNS1ABP JMJD7 KDM3B KEL KHSRP KIF14 KIF22 KIF2C KIFC2 KMT2A KMT2C KMT5A LENG8 LGR5 LIME1 LUC7L MACF1 MAFG MAN2A2 MAN2C1 MAP3K4 MAPK8IP3 MAPRE3 MBD1 MCM3AP MED13 MED23 MLLT10 MLXIP MMS19 MON2 MOV10 MYB MYLIP MYO18A MYO18B MYO19 NAP1L4 NARF NCAPG2 NCKAP1 NDUFV1 NELFCD NET1 NFRKB NKTR NOL4L NONO NOP56 NPEPPS NPM1 NSUN2 NUCLEOLIN OGA OGT P4HB PABPC4 PABPN1 PAN2 PARP6 PCNT PDHA1 PFDN5 PGGHG PHIP PI4KA PIEZO1 PIM1 PLEC PLEKHB2 PLEKHM2 PLK4 PNISR PNN PNPLA2 POLE POLR3E PPFIA1 PPIL2 PPP1R15A PPP4C PQBP1 PRC1 PRPF39 PSMB4 PSMC2 PSME4 PTBP1 PTOV1 PTTG1IP PUM1 RAB3GAP2 RAD23A RAD54L RANBP1 RBM17 RBM25 RBM3 RBM39 RBM41 RBM5 RBM6 RECQL4 RIPOR3 RNF213 RNH1 RPL10A RPL3 RPL41 RPL5 RPL6 RPL7A RPS13 RPS25 RPS26 RPS3A RPS6 RPS8 RSRP1 SACM1L SAFB SAFB2 SAT1 SBF1 SCAF4 SEC16A SEMA4C SERBP1 SERP1 SETD5 SF1 SF3B1 SFPQ SFSWAP SLC20A1 SLC25A1 SLC25A37 SLC25A39 SLC35E2B SLC3A2 SLC43A3 SLC4A2 SMARCC2 SMC4 SNX9 SON SPG7 SPTA1 SQSTM1 SREBF2 SREK1 SRPRA SRRM1 SRRM2 SRSF1 SRSF4 SRSF5 SRSF6 SRSF7 SS18L1 STAT2 STAT5B STRIP2 STRN4 STXBP5 SUGP2 SUN1 SUPT5H SYNCRIP TAF1 TAF1C TCP1 TFR2 TIAL1 TIMM44 TMEM165 TMEM214 TMEM63A TMSB4X TNIK TONSL TOP3B TPR TRIM25 TRMT2A TRPC4AP TRPM7 TSR1 TXLNA TYK2 U2AF1 U2AF2 UBE2D3 UBE2H UBE2K UBE2O UBR4 UBR5 UFD1 UPF1 USP15 USP19 USP20 USP24 USP34 VAPA VEGFA VPS13D WAC WDR45 WNK4 XPO1 XPO6 XPR1 YY1AP1 ZBTB35 ZEB2 ZNF207 ZNF692 ZNF800 ZSWIM8
Column: 41467_2022_31155_MOESM4_ESM.xlsx-RBM17_eclip_targets-Unnamed_7
Caption: factor RBM17 in AML, we first performed RBM17 enhanced crosslinking immunoprecipitation (eCLIP)-seq in the K56**2**  Supplementary Data 2

Genes (197): ALYREF AQR ARB2A BUD31 C1QBP CACTIN CDC40 CDC5L CDK13 CELF1 CELF2 CELF3 CELF4 CELF5 CELF6 CLNS1A CRNKL1 CWC15 CWC22 CWC27 DCPS DDX1 DDX17 DDX20 DDX23 DDX39A DDX39B DDX41 DDX5 DHX16 DHX35 DHX38 DHX8 DHX9 DYRK1A EFTUD2 EIF4A3 ESRP2 ESS2 FMR1 FRG1 GCFC2 GEMIN2 GEMIN4 GEMIN5 GEMIN7 GPATCH1 GPKOW HNRNPA1 HNRNPA2B1 HNRNPA3 HNRNPC HNRNPF HNRNPH1 HNRNPH3 HNRNPK HNRNPL HNRNPM HNRNPR HNRNPU IK ISY1 JMJD6 KDM1A KHDC4 LSM2 LSM3 MAGOHB MBNL1 MBNL2 MBNL3 METTL14 METTL16 MFAP1 MTREX MYOD1 NCBP2 NOL3 NSRP1 NUP98 PABPC1 PHF5A PNN PPIE PPIL1 PPIL3 PQBP1 PRDX6 PRMT5 PRMT7 PRP4K PRPF19 PRPF3 PRPF31 PRPF38A PRPF4 PRPF6 PRPF8 PSIP1 PTBP1 RALY RBFOX1 RBFOX2 RBFOX3 RBM10 RBM11 RBM14 RBM15 RBM15B RBM17 RBM19 RBM22 RBM24 RBM25 RBM4 RBM4B RBM5 RBM7 RBM8A RBMX RBMY1A1 RBMY1F RNPS1 RSRC1 SAP18 SART1 SART3 SCAF11 SETX SF1 SF3A1 SF3A2 SF3A3 SF3B1 SF3B2 SF3B3 SF3B5 SFPQ SFSWAP SLU7 SMN1 SMU1 SNRNP200 SNRNP40 SNRNP70 SNRPA1 SNRPB SNRPB2 SNRPC SNRPD1 SNRPD2 SNRPD3 SNRPE SNRPF SNRPG SNU13 SNW1 SON SREK1 SRPK1 SRPK2 SRRM1 SRRM2 SRRM4 SRSF1 SRSF10 SRSF12 SRSF2 SRSF3 SRSF4 SRSF5 SRSF6 SRSF7 SRSF8 SRSF9 STH STRAP SYF2 SYNCRIP TFIP11 THRAP3 TIA1 TRA2A TRA2B TXNL4A U2AF1 U2AF2 USP4 USP49 WBP4 WDR83 WTAP XAB2 YTHDC1 ZC3H10 ZCCHC8 ZMAT2
Column: 41467_2022_31155_MOESM3_ESM.xlsx-sheet1-Unnamed_1
Caption: with somatic mutations in AML patients or with abnormal expression levels in bulk AML samples20,2**1**  Supplementary Data 1

Paper: PMC9250932 (part 2 of 2)
